Source: Rummagene, which extracts columns of genes from supplementary tables. Genes are given as human symbols even where the study used another organism, and not in the table's order.

Genes (41): ADAMTSL1 CADM1 PLCE1 CDH2 CLDN2 STOX2 TGFB1 CDH11 PSTPIP1 THBS2 AEBP1 FBXL7 MVB12B TFF3 DACT3 THY1 OLFML2B FAM20A DPYSL3 SERPINF1 OLFML2A PCDHGA8 RGL1 COL14A1 PLEKHS1 ATP12A C2 NCAM1 OTUD7A LOXL1 OLFML3 NKAIN4 KCNMA1 RCN3 BHLHE22 BRINP3 KIF26B CCN4 CPEB1 GLI3 ZNF521
Column: 12885_2014_5134_MOESM6_ESM.xlsx-DOWN-Unnamed_1
Caption: of ET-743 on gene expression was assessed in in vivo models. Upon ET-743 treatment, 134**6**  Additional file 6: Table S3: Common deregulated (46 down-regulated and 12 up-regulated) elements between CHC001PDX and EGI-1 xenograft. (XLSX 22 KB)

Genes (12): DNAJB4 ZDHHC11 RALYL GRIN3B HSPA6 AOX1 NABP1 FKBP1A CDSN PRB2 IL6R RASD1
Column: 12885_2014_5134_MOESM6_ESM.xlsx-UP-Unnamed_1

Paper: PMC4289395
